Gene lists read by software from the paper's tables and supplementary files (Rummagene). Names were converted to human gene symbols, whatever the organism studied; row order is not kept.

Genes (19): ACVR1B, AMER1, APC, BRAF, CSMD3, CTNNB1, EDNRB, EGFR, FBXW7, GNAS, GPC6, KRAS, NRAS, PIK3CA, PTPRD, SMAD4, SOX9, TCF7L2, TP53
Column: 12885_2015_1752_MOESM3_ESM.xlsx-Foglio1-Unnamed_3

Genes (20): ACVR1B, AMER1, APC, BRAF, CSMD3, CTNNB1, EDNRB, EGFR, FBXW7, GNAS, GPC6, KRAS, NRAS, PIK3CA, PTPRD, SMAD2, SMAD4, SOX9, TCF7L2, TP53
Column: 12885_2015_1752_MOESM2_ESM.xlsx-Suppl_Table_1-Table_S1_Sequences_and_positions_in_the_human_genome_of_primers_employed_for_amplification_of_regions_of_interest

Paper: PMC4624582
